Source: Rummagene, which extracts columns of genes from supplementary tables. Genes are given as human symbols even where the study used another organism, and not in the table's order.

Genes (49): AIM2, BAK1, BAX, CASP1, CASP3, CASP4, CASP5, CASP6, CASP8, CASP9, CHMP2A, CHMP2B, CHMP3, CHMP4A, CHMP4B, CHMP4C, CHMP6, CHMP7, CYCS, ELANE, GPX4, GSDMA, GSDMB, GSDMD, GSDME, GZMB, HMGB1, IL18, IL1A, IL1B, IL6, IRF1, IRF2, NLRC4, NLRP1, NLRP2, NLRP3, NLRP6, NLRP7, NOD1, PJVK, PLCG1, PRKACA, PYCARD, SCAF11, TIRAP, TNF, TP53, TP63
Column: 41598_2025_10847_MOESM7_ESM.xlsx-PCD-related_genes-Pyroptosis

Genes (276): ABCC1, ABCC5, ABHD12, ACACA, ACO1, ACSF2, ACSL1, ACSL3, ACSL4, ACSL5, ACSL6, ACVR1B, ADAM23, AGPS, AIFM2, AKR1C1, AKR1C2, AKR1C3, ALOX12, ALOX12B, ALOX15, ALOX15B, ALOX5, ALOXE3, ANO6, AR, ARF6, ATF2, ATF3, ATF4, ATG5, ATG7, ATM, ATP5MC3, BACH1, BAP1, BCAT2, BECN1, BEX1, BMAL1, BRD4, BRD7, CA9, CAMKK2, CARS1, CAV1, CBS, CCDC6, CD44, CD82, CDC25A, CDH1, CDKN1A, CDKN2A, CDO1, CGAS, CHAC1, CHMP5, CHMP6, CIRBP, CISD1, CISD2, CISD3, CLTRN, COPZ1, CP, CPEB1, CRYAB, CS, CYB5R1, CYBB, CYGB, DDR2, DECR1, DHODH, DLD, DNAJB6, DPP4, ECH1, EGFR, EGLN2, ELAVL1, ELOVL5, EMC2, ETV4, EZH2, FABP4, FADS1, FADS2, FANCD2, FAR1, FBXW7, FDFT1, FH, FTH1, FTL, FTMT, FXN, FZD7, G6PD, GALNT14, GCH1, GCLC, GCLM, GDF15, GJA1, GLRX5, GLS2, GOT1, GPX4, GSK3B, GSS, GSTM1, GSTZ1, HCAR1, HDDC3, HELLS, HIF1A, HMGB1, HMGCR, HMOX1, HSBP1, HSF1, HSPA5, HSPB1, IDH1, IDH2, IFNG, IL1B, IL6, IREB2, ISCU, KDM3B, KDM4A, KDM5A, KDM5C, KDM6B, KEAP1, KIF20A, KLF2, KLHDC3, LAMP2, LCN2, LIFR, LONP1, LPCAT3, MAP1LC3A, MAP1LC3B, MAP1LC3C, MAPK1, MAPK3, MAPK8, MDM2, MDM4, MEF2C, METTL14, MGST1, MIB1, MICU1, MIOX, MPC1, MT1G, MTDH, MTF1, MUC1, MYB, MYCN, NCOA4, NEDD4, NEDD4L, NF2, NFE2L2, NFS1, NOX1, NOX4, NQO1, NUPR1, OTUB1, PANX1, PANX2, PAQR3, PARK7, PCBP1, PCBP2, PDK4, PDSS2, PEBP1, PEDS1, PEX10, PEX12, PEX2, PEX3, PGD, PHKG2, PIEZO1, PIR, PLA2G6, PML, POR, PPARA, PRDX6, PRKAA1, PRKAA2, PRKCA, PRNP, PROM2, PTGS2, PTPN18, PTPN6, QSOX1, RARRES2, RB1, RBMS1, RPL8, RRM2, SAT1, SAT2, SCD, SESN2, SIAH2, SIRT1, SIRT3, SIRT6, SLC11A2, SLC16A1, SLC1A5, SLC25A28, SLC39A14, SLC39A7, SLC39A8, SLC3A2, SLC40A1, SLC7A11, SMG9, SMPD1, SNCA, SOCS1, SOX2, SQLE, SQSTM1, SRC, SREBF1, SREBF2, SRSF9, STAT3, STEAP3, STING1, STK11, SUV39H1, TAFAZZIN, TF, TFAM, TFAP2A, TFRC, TGFBR1, TLR4, TMBIM4, TNFAIP3, TP53, TP63, TRIB2, TRIM26, TRIM46, TSC1, TYRO3, USP11, USP35, VCP, VDAC2, VDAC3, WWTR1, YAP1, YTHDC2, YY1AP1, ZEB1, ZFP36
Column: 41598_2025_10847_MOESM7_ESM.xlsx-PCD-related_genes-Ferroptosis

Genes (364): ABL1, ABL2, ACER2, ADRA1A, ADRB2, AKT1, AMBRA1, ATF6, ATG101, ATG13, ATG14, ATG2A, ATG2B, ATG5, ATG7, ATM, ATP13A2, ATP6V0A1, ATP6V0A2, ATP6V0B, ATP6V0C, ATP6V0D1, ATP6V0D2, ATP6V0E1, ATP6V0E2, ATP6V1A, ATP6V1B1, ATP6V1B2, ATP6V1C1, ATP6V1C2, ATP6V1D, ATP6V1E1, ATP6V1E2, ATP6V1G1, ATP6V1G2, ATP6V1H, AUP1, BAD, BAG3, BCL2, BCL2L11, BECN1, BMF, BNIP3, BNIP3L, BOK, C9orf72, CALCOCO2, CAMKK2, CAPN1, CAPNS1, CASP1, CASP3, CDC37, CDK5, CDK5R1, CHMP4A, CHMP4B, CISD2, CLEC16A, CLN3, CLU, CPTP, CSNK2A2, CTSA, CTTN, DAP, DAPK1, DAPK2, DAPK3, DAPL1, DCN, DDIT3, DDRGK1, DEPDC5, DEPP1, DHRSX, DNM1L, DRAM1, DRAM2, EEF1A1, EEF1A2, EIF2AK4, EIF4G1, EIF4G2, ELAPOR1, EP300, EPM2A, ERCC4, ERN1, EXOC1, EXOC4, EXOC7, EXOC8, FBXL2, FBXO7, FBXW7, FEZ1, FEZ2, FLCN, FOXK1, FOXK2, FOXO1, FOXO3, FTH1, FTL, FYCO1, FZD5, GAPDH, GATA4, GBA1, GFAP, GNAI3, GOLGA2, GPR137, GPR137B, GPSM1, GSK3A, GSK3B, HAX1, HDAC6, HERC1, HGF, HIF1A, HMGB1, HMOX1, HSP90AA1, HSPA8, HSPB1, HSPB8, HTR2B, HTRA2, HTT, HUWE1, IFI16, IFNG, IKBKG, IL10, IL10RA, IL4, IRGM, ITPR1, KAT5, KAT8, KDM4A, KDR, KEAP1, KIF25, KLHL22, KLHL3, LACRT, LAMP1, LAMP2, LAMP3, LAMTOR1, LAMTOR2, LAMTOR3, LAMTOR4, LAMTOR5, LARP1, LEP, LEPR, LGALS8, LRRK2, LRSAM1, LZTS1, MAP1LC3A, MAP1LC3B, MAP1LC3C, MAP3K7, MAPK15, MAPK3, MAPK8, MAPT, MCL1, MEFV, MET, MFN2, MFSD8, MID2, MLST8, MT3, MTCL1, MTCL2, MTCL3, MTDH, MTM1, MTMR3, MTMR4, MTMR8, MTMR9, MTOR, NCOA4, NEDD4, NLRP6, NOD1, NPC1, NPRL2, NRBP2, NUPR1, OPTN, ORMDL3, OSBPL7, PAFAH1B2, PARK7, PHB2, PHF23, PIK3C2A, PIK3C3, PIK3CA, PIK3CB, PIK3R2, PIM2, PINK1, PIP4K2A, PIP4K2B, PIP4K2C, PJVK, PLEKHF1, PLK2, PLK3, POLDIP2, PRKAA1, PRKAA2, PRKAB1, PRKAB2, PRKACA, PRKAG1, PRKAG2, PRKAG3, PRKD1, PRKN, PSAP, PTPN22, PYCARD, QSOX1, RAB39B, RAB3GAP1, RAB3GAP2, RAB7A, RAB8A, RALB, RASIP1, RB1CC1, RETREG1, RETREG3, RHEB, RIPK2, RMC1, RNF152, RNF41, RNF5, ROCK1, RPTOR, RRAGA, RRAGB, RRAGC, RRAGD, RUBCN, RUFY4, SCFD1, SCOC, SEC22B, SESN1, SESN2, SESN3, SH3BP4, SH3GLB1, SIRT1, SIRT2, SLC38A9, SMCR8, SMG1, SNCA, SNRNP70, SNX32, SNX5, SNX6, SPTLC1, SPTLC2, SQSTM1, SREBF1, SREBF2, STAT3, STBD1, STING1, STK11, STUB1, SUPT5H, SVIP, SYNPO2, TAB2, TAB3, TBC1D14, TBC1D25, TBK1, TEX264, TFEB, TICAM1, TIGAR, TLK2, TMEM150A, TMEM150B, TMEM150C, TMEM39A, TMEM39B, TMEM59, TOMM7, TP53, TP53INP1, TP53INP2, TPCN1, TPCN2, TREM2, TRIB3, TRIM13, TRIM14, TRIM21, TRIM22, TRIM27, TRIM34, TRIM38, TRIM5, TRIM6, TRIM65, TRIM68, TRIM8, TRIML1, TRIML2, TSC1, TSC2, TSPO, UBA5, UBQLN1, UBQLN2, UBQLN4, UCHL1, UFC1, UFL1, UFM1, ULK1, USP10, USP13, USP30, USP33, USP36, UVRAG, VDAC1, VPS13C, VPS13D, VPS26A, VPS26B, VPS35, WAC, WASHC1, WDFY3, WDR24, WDR41, WDR6, WDR81, WIPI2, ZC3H12A, ZKSCAN3, ZMPSTE24
Column: 41598_2025_10847_MOESM7_ESM.xlsx-PCD-related_genes-Autophagy

Genes (94): AIFM1, ALOX15, BAX, BCL2, BID, BIRC2, BIRC3, CAMK2B, CAPN1, CAPN2, CASP1, CASP8, CFLAR, CHMP1A, CHMP2A, CHMP2B, CHMP4A, CHMP4B, CHMP4C, CHMP5, CHMP6, CHMP7, CYBB, CYLD, DNM1L, EIF2AK2, FADD, FAF1, FAS, FASLG, FTH1, FTL, GLUD1, GLUD2, HMGB1, HSP90AA1, IFNAR1, IFNAR2, IFNB1, IFNG, IFNGR1, IFNGR2, IL1A, IL1B, IL33, IRF9, JAK1, JAK2, JAK3, MAPK8, MLKL, NLRP3, PARP1, PGAM5, PLA2G4A, PPIA, PPID, PYCARD, RBCK1, RIPK1, RIPK3, RNF31, SHARPIN, SMPD1, SPATA2, SQSTM1, STAT1, STAT2, STAT3, STAT4, STAT5A, STAT5B, STAT6, TICAM1, TLR3, TLR4, TNF, TNFAIP3, TNFRSF10A, TNFRSF10B, TNFRSF1A, TNFSF10, TRADD, TRAF2, TRAF5, TRPM7, TYK2, USP21, VDAC1, VDAC2, VDAC3, VPS4A, XIAP, ZBP1
Column: 41598_2025_10847_MOESM7_ESM.xlsx-PCD-related_genes-Necroptosis

Genes (48): ARID1A, ATP7A, ATP7B, C6orf136, CALCOCO2, CD274, CDK5RAP1, CDKN2A, CISD1, DBT, DLAT, DLD, DLST, DNA2, ELP3, ETFDH, FDX1, GCSH, GLRX5, GLS, GPX4, HMGB1, HSPA1A, HSPA1B, HSPD1, ISCA2, LIAS, LIPT1, LIPT2, MTF1, NFE2L2, NLRP2, NLRP3, NLRP7, NTHL1, PDHA1, PDHB, PDHX, POLD1, POLE, PPAT, RTEL1, SERPINE1, SLC25A3, SLC27A5, SLC31A1, SQSTM1, TAX1BP1
Column: 41598_2025_10847_MOESM7_ESM.xlsx-PCD-related_genes-Cuproptosis

Genes (32): ADPRS, AIFM1, AIMP2, CAST, CUL4A, CYBB, DCAF10, DDB1, DIABLO, ESR1, ESR2, FEN1, GPX4, HK1, HSPA1A, MAPK8, MCL1, MIF, NAMPT, NAT10, NCF1, OGG1, OTUD1, PARP1, PTEN, RAB33A, RIPK1, RNF146, SIRT1, SQSTM1, STING1, TOMM20
Column: 41598_2025_10847_MOESM7_ESM.xlsx-PCD-related_genes-Parthanatos

Genes (22): ATG5, ATG7, BECN1, CDC42, CDH1, CTNNA1, CYBB, DIAPH1, GZMB, LAMP1, LPAR2, MAP1LC3A, MRTFA, MTOR, MYH14, RHOA, RND3, RNF146, RUBCN, TNFSF10, TP53, UVRAG
Column: 41598_2025_10847_MOESM7_ESM.xlsx-PCD-related_genes-Entotic_cell_death

Genes (21): AIM2, CASP1, CASP6, CASP8, DNM1L, FADD, IFNG, MAPK1, MAPK3, MEFV, NFS1, NINJ1, NLRP3, PYCARD, RIPK1, RIPK3, SAMHD1, STING1, TNF, TUG1, ZBP1
Column: 41598_2025_10847_MOESM7_ESM.xlsx-PCD-related_genes-PANoptosis

Genes (217): ABCA2, ABCB9, ACP2, ACP5, ADGRE2, AGA, AP1B1, AP1G1, AP1M1, AP1M2, AP1S1, AP1S2, AP3B1, AP3B2, AP3D1, AP3M1, AP3M2, AP3S1, AP3S2, AP4B1, AP4E1, AP4M1, AP4S1, ARF1, ARL8B, ARSA, ARSB, ARSG, ASAH1, ATP10B, ATP13A2, ATP6AP1, ATP6V0A1, ATP6V0A2, ATP6V0A4, ATP6V0B, ATP6V0C, ATP6V0D1, ATP6V0D2, ATP6V1H, BLK, BLOC1S1, BLOC1S2, BORCS5, BORCS6, BTK, CBL, CD164, CD300A, CD63, CD68, CD84, CLN3, CLN5, CLNK, CLTA, CLTB, CLTC, CLTCL1, CLU, CPLX2, CTNS, CTSA, CTSB, CTSC, CTSD, CTSE, CTSF, CTSG, CTSH, CTSK, CTSL, CTSO, CTSS, CTSV, CTSW, CTSZ, DEF8, DNASE2, DNASE2B, ENTPD4, FER, FERRY3, FES, FGR, FLCN, FOXF1, FTH1, FTL, FUCA1, GAA, GAB2, GALC, GALNS, GATA2, GBA1, GCC2, GGA1, GGA2, GGA3, GLA, GLB1, GM2A, GNPTAB, GNPTG, GNS, GUSB, HDAC6, HEXA, HEXB, HGS, HGSNAT, HMOX1, HPS6, HSPA8, HYAL1, IDS, IDUA, IGF2R, IL13, IL13RA2, IL4, IL4R, KIF1B, KIT, KXD1, LAMP1, LAMP2, LAMP3, LAMTOR1, LAPTM4A, LAPTM4B, LAPTM5, LAT, LAT2, LGALS9, LGMN, LIPA, LRRK2, LYN, M6PR, MAN2B1, MANBA, MAP1LC3A, MAP6, MCOLN1, MFSD8, MILR1, MRGPRX2, MT3, MYH9, NAGA, NAGLU, NAGPA, NAPSA, NCOA4, NDEL1, NEDD4, NEU1, NPC1, NPC2, NR4A3, PDPK1, PIK3C3, PIK3CD, PIK3CG, PIP4K2A, PIP4K2B, PIP4P1, PLA2G15, PLA2G3, PLEKHM1, PLEKHM2, PPT1, PPT2, PSAP, PSAPL1, PTGDR, PTGDS, RAB34, RAB3A, RAB7A, RAC2, RUBCNL, S100A13, SCARB2, SGSH, SLC11A1, SLC11A2, SLC17A5, SMPD1, SNAP23, SNAPIN, SNX16, SNX4, SORL1, SORT1, SPAG9, SPHK2, SQSTM1, STXBP1, STXBP2, SUMF1, SYK, SYTL4, TCIRG1, TFEB, TMEM106B, TPP1, TSLIG3A, UNC13D, VAMP7, VAMP8, VPS33A, VPS33B, VPS4A, ZFYVE16
Column: 41598_2025_10847_MOESM7_ESM.xlsx-PCD-related_genes-Lysosome-dependent_cell_death

Genes (14): ACSS2, ATP6V0D1, CA9, CALCOCO2, CHUK, GPX4, HMGB1, IKBKB, IKBKG, NFKB1, RELA, SQSTM1, STAT3, TAX1BP1
Column: 41598_2025_10847_MOESM7_ESM.xlsx-PCD-related_genes-Alkaliptosis

Genes (20): AIFM1, AIRE, CASP8, CHCHD4, CUL3, FADD, FLNC, IKBKE, KEAP1, OTUD1, PGAM4, PGAM5, RAD23B, RIPK1, RNF31, SHARPIN, TBK1, TMEM165, TNF, TNFRSF1A
Column: 41598_2025_10847_MOESM7_ESM.xlsx-PCD-related_genes-Oxeiptosis

Genes (96): ADA2, AGER, AKT1, C5, C5AR1, CAMP, CDC42, CDK6, CGAS, CHIT1, CLEC5A, CSF3, CTSG, CXCL1, CXCL8, CXCR2, CYBB, DDIT4, DUOX2, ELANE, ERN1, F12, F3, FAS, FCGR2A, FCGR3A, FN1, GSDMB, GSDMD, HABP2, HIF1A, HMGB1, IL17A, IL1B, IL33, IL6, IL9, INPP5D, IRF5, ITGA2B, ITGB2, KCNN3, KLF2, LRG1, MAP3K7, MDK, MIA, MIF, MMP1, MMP2, MMP9, MPO, MYD88, NLRP3, NOX1, NOX3, NOX4, NR1H4, ORM1, P2RY14, PADI4, PDE4A, PFKL, PIK3CD, PIK3CG, PLA2G7, PLAUR, PRKCA, PRKCB, PRKCZ, PROC, PRTN3, PTEN, PTK2B, PTPN22, RIPK1, S100A11, S100A8, S100A9, SDC1, SELL, SELP, SERPINA1, SERPINB1, SLC44A2, SLC8A1, STAT1, SYK, TGFB1, TLR2, TLR7, TLR8, TNF, TNFSF10, TRAF3IP2, VWF
Column: 41598_2025_10847_MOESM7_ESM.xlsx-PCD-related_genes-NETosis

Genes (34): ATG5, BAX, CALR, CASP1, CASP8, CD4, CD8A, CD8B, CXCR3, EIF2AK3, ENTPD1, FOXP3, HMGB1, HSP90AA1, IFNA1, IFNB1, IFNG, IFNGR1, IL10, IL17A, IL17RA, IL1B, IL1R1, IL6, LY96, MYD88, NLRP3, NT5E, P2RX7, PDIA3, PIK3CA, PRF1, TLR4, TNF
Column: 41598_2025_10847_MOESM7_ESM.xlsx-PCD-related_genes-Immunogenic_cell_death

Genes (316): ABHD2, ABHD4, ABL1, ADCY10, AFP, AKT1, AKT2, AKT3, ANGPTL2, ANGPTL4, ANKRD13C, ANXA5, APOBEC3G, AR, ARHGEF7, ATF4, BAD, BAG1, BAK1, BAX, BCAR1, BCL2, BCL2L1, BCL2L11, BCL2L15, BDNF, BID, BIRC3, BIRC5, BMF, BMP6, BNIP3, BNIP3L, BRAF, BRCA2, BRMS1, BSG, BST2, CALR, CASP10, CASP3, CASP6, CASP8, CASP9, CAV1, CBL, CCAR2, CCDC178, CCN1, CCN2, CCN6, CCND1, CCR7, CD151, CD24, CD36, CD44, CD63, CDCP1, CDH1, CDH2, CDH3, CDK11A, CDK11B, CDKN1A, CDKN1B, CDKN2A, CEACAM1, CEACAM3, CEACAM5, CEACAM6, CEBPB, CEMIP, CFLAR, CHEK2, CLDN1, CLU, COL13A1, COL4A2, CPEB2, CPT1A, CRYAB, CSNK2A1, CSPG4, CTNNB1, CTNND1, CTTN, CXCL12, CXCL8, CXCR4, CYCS, DAP3, DAPK1, DAPK2, DOCK1, E2F1, EDA2R, EDIL3, EEF1A1, EEF2K, EGF, EGFR, EIF2AK3, ELANE, ELK1, EPHB6, ERBB2, ETV4, EZH2, FADD, FAS, FASLG, FASN, FGF2, FN1, GDF2, GLI2, GLO1, GLUD1, GRHL2, HAVCR2, HGF, HIF1A, HK2, HMCN1, HMGA1, HMOX1, HRAS, HRC, HSP90B1, HTRA1, IFI27, IGF1, IGF1R, IL17A, IL1RAP, IL6, ILK, INHBB, IQGAP1, ITGA3, ITGA4, ITGA5, ITGA6, ITGA8, ITGAV, ITGB1, ITGB3, ITGB4, ITPRIP, KDM3A, KDR, KL, KLF12, KRAS, LAMB3, LAMC2, LATS1, LGALS1, LGALS3, LMO3, LPAR1, LRP1, LTB4R2, LTF, MAP2K1, MAPK1, MAPK11, MAPK3, MAPK8, MAVS, MCL1, MDM2, MEGF11, MET, MGAT5, MMP11, MMP13, MMP2, MMP9, MNX1, MSLN, MTA1, MTDH, MTOR, MUC1, MYBBP1A, MYC, MYH9, MYO5A, NAT1, NFE2L2, NOTCH1, NOTCH3, NOX4, NQO1, NRAS, NTF3, NTRK1, NTRK2, OLFM3, PAK1, PAK2, PAK4, PARP1, PBK, PDCD4, PDGFB, PDGFRB, PDK4, PHLDA2, PIK3CA, PIK3CB, PIK3CG, PIK3R1, PIK3R2, PIK3R3, PIN1, PLAT, PLAU, PLAUR, PLG, PLK1, PPARG, PPP1R13B, PPP2CA, PPP2R1A, PPP2R2A, PPP2R2D, PPP2R5A, PRDX4, PRKACA, PRKCA, PRKCI, PRKCQ, PRP4K, PTEN, PTGS2, PTHLH, PTK2, PTK2B, PTK6, PTPN1, PTPN11, PTRH2, PYCARD, RAC1, RAD9A, RAF1, RANBP9, RB1, RBL2, RELA, RHOA, RHOB, RHOG, RIPK1, ROCK1, RPS6KB1, S100A4, SATB1, SDCBP, SEMA7A, SERPINA1, SESN1, SESN2, SESN3, SFN, SHC1, SIK1, SIK2, SIRPA, SIRT1, SIRT3, SKP2, SLC2A1, SMAD4, SNAI2, SOD2, SP1, SPIB, SPINK1, SRC, STAT3, STK11, TCF7L2, TGFB1, THBS1, TIMP1, TLE1, TLE5, TLN1, TLR3, TNFRSF10B, TNFRSF12A, TNFRSF1A, TNFSF10, TP53, TPM1, TRAF2, TRIM31, TSG101, TUBB3, TWIST1, UBE2C, VEGFA, VPS37A, VTN, XIAP, YAP1, YWHAZ, ZBTB7A, ZEB1, ZEB2, ZNF304, ZNF32
Column: 41598_2025_10847_MOESM7_ESM.xlsx-PCD-related_genes-Anoikis

Genes (64): ADGRG1, AKT1, ATF6, ATP23, CAMK2B, CASP3, CASP4, CASP7, CASP9, CCR4, CDK4, CFD, CSF1, CTDSP2, DDIT3, DSTYK, EIF2S1, ERN1, G6PC2, GPR15, GPR153, HACD2, HSPA5, HSPB8, IGF1R, INSRR, ITPR3, LCK, LPAR1, MAP2K2, MAPK1, MAPK14, MAPK8, MARK4, MCU, MKNK2, MYLK, NFKB1, NT5C, PDCD5, PDCD6IP, PEBP1, PHB1, PI4KB, PLPP2, PPP3CA, PRAG1, PRKACG, PRKAG3, RGR, RNF181, RYR1, RYR2, SSTR3, SSTR5, TAAR5, TAAR9, TNFRSF19, TNK2, TP53, UBE2U, UQCRC1, USP10, XBP1
Column: 41598_2025_10847_MOESM7_ESM.xlsx-PCD-related_genes-Paraptosis

Genes (8): ARF6, CD99, CSNK2A1, GIT1, MET, MTOR, PFKFB3, RAC1
Column: 41598_2025_10847_MOESM7_ESM.xlsx-PCD-related_genes-Methuosis

Genes (24): AR, AURKA, CTNNA1, CTTN, CXCL8, DIAPH1, FOXO1, GZMB, KIF2C, LAMP1, LPAR2, MAP1LC3A, MCOLN1, MRTFA, MTOR, MTUS2, PCK2, PIKFYVE, PTK2, RHOA, RND3, ROCK1, TNFSF10, TP53
Column: 41598_2025_10847_MOESM7_ESM.xlsx-PCD-related_genes-Entosis

Genes (902): ABCC12, ABCG1, ACACB, ACADVL, ACAP2, ACOT2, ACSM5, ACTB, ACTN4, ACTR1A, ADAM15, ADAM17, ADAM22, ADAMTSL3, ADD1, ADGRA3, ADGRB3, ADGRL4, ADM, AEN, AFAP1, AFF1, AFF2, AFTPH, AGBL3, AGXT2, AK5, AKAP14, AKIRIN1, AKT2, ALDH3A2, ALKAL1, AMACR, AMPD1, AMZ2, ANGPTL6, ANKHD1-EIF4EBP3, ANKLE2, ANKRD16, ANKRD39, ANO8, ANOS1, ANTXR1, ANTXR2, AP1G1, AP1M1, AP3B1, APBA1, APEX2, APIP, APOL4, APRT, AQP6, AQR, ARC, ARHGAP12, ARHGAP31, ARHGEF7, ARL3, ARSD, ART1, ASB10, ASB6, ASB9, ATAD3A, ATG13, ATP1A3, ATP5IF1, ATP5MG, ATP5MGL, ATP5MK, ATP6AP1, ATP6V0A2, ATP6V1A, ATP7B, ATRX, ATXN1L, B2M, B4GALT3, BACH2, BANF2, BBOF1, BCAS3, BCL2L2, BCLAF1, BFAR, BHMT2, BPI, BTG2, C12orf75, C16orf96, C1orf74, C20orf202, C7orf57, C8B, C9orf72, CA11, CACFD1, CACNA1C, CALB1, CAPSL, CAPZB, CASP14, CBY3, CCDC149, CCDC158, CCDC184, CCDC30, CCDC61, CCDC70, CCL7, CCL8, CCM2, CCNC, CCNE1, CCT5, CCT6A, CD200R1, CD2AP, CD79A, CDC23, CDC25B, CDC42BPA, CDK18, CDKN2AIP, CDT1, CDYL, CENPH, CENPL, CENPO, CENPW, CEP15, CEP192, CEP295, CEP85L, CEPT1, CER1, CERS3, CERT1, CES3, CFAP100, CFAP157, CFAP418, CFAP65, CFAP73, CFDP1, CGREF1, CHD1L, CHLSN, CHRNA5, CHST4, CIB4, CIMAP3, CIMIP2A, CIRBP, CISD1, CLDN18, CLIC5, CLIP2, CMAS, CNIH4, CNTNAP1, CNTRL, COG2, COG5, COL4A3, COPE, CORO1C, CORO2B, CPM, CPZ, CRCP, CSNK2B, CST7, CST9L, CTBP1, CTIF, CTLA4, CWC22, CXCL13, CYB561D1, CYB5B, CYLC1, CYLC2, CYP2R1, DAZAP1, DCAF13, DCLRE1C, DCN, DDI1, DDIT4, DDN, DDX1, DDX5, DDX52, DEFB108B, DEFB119, DEGS1, DET1, DHODH, DHRS11, DHRS13, DHX15, DIP2B, DIS3L, DIS3L2, DIXDC1, DND1, DNMT1, DOK4, DPP7, DPPA5, DPYS, DSTN, DTNB, DYNC1H1, EBI3, EBLN1, EBP, ECI1, EDF1, EFCAB7, EFCC1, EGFL6, EID1, EIF3F, EIF4B, EIF4EBP3, EIF6, ELF2, ELL3, ELMO3, EMILIN3, EML6, ENDOV, ENGASE, EPM2AIP1, ERVV-2, ESPNL, EVI2B, EXOC1, EXOC7, EXT1, F7, FABP12, FAM120B, FAM124A, FAM161A, FAM163B, FAM186A, FAM186B, FAM217A, FAM219B, FAM86B1, FAM89B, FANCG, FBXL2, FBXL20, FBXW10B, FBXW11, FBXW12, FBXW5, FDXACB1, FEM1A, FEM1C, FGF3, FIMP1, FLNA, FMO3, FNDC11, FNDC3B, FOLR3, FOSB, FOXP4, FRG1, FUBP1, FZD1, GABPB2, GABRG3, GALNTL6, GAPT, GAR1, GARNL3, GATA5, GATD3, GDAP2, GDI1, GDPD1, GDPD3, GEMIN2, GGA3, GINS1, GLO1, GML, GNAT2, GNG12, GP9, GPC1, GPR61, GPR88, GPX4, GRAMD1A, GRB2, GRHPR, GRN, GRPEL1, GSK3B, GSTA5, GTF2E2, GTF2F1, GTF2H1, GTF3C3, GYS1, H2AC20, H2AC4, H2AC7, H2BC14, H2BC3, H3-3B, H3C1, H3C2, H3C6, H4C1, H4C16, HACL1, HCAR3, HCN1, HDGFL1, HEXB, HEXD, HIGD2B, HLA-B, HLCS, HM13, HNRNPA1, HNRNPR, HOXA2, HOXB13, HOXD9, HS3ST3A1, HS6ST2, HSP90AB1, HSPB7, HYCC1, ICOSLG, IDH2, IFI27L2, IFI35, IFI44, IFNA7, IFT88, IGF2R, IGSF9, IL1RAP, IL2, IL6ST, IMPG2, INF2, INHBC, INPP4A, IPO9, IQCK, IQGAP1, IQGAP2, ISG20, ITGAE, ITGB4, ITGB8, ITPA, IWS1, JDP2, JKAMP, JUN, JUP, KATNAL2, KATNBL1, KBTBD4, KCNJ6, KCNMB2, KCTD19, KDR, KGD4, KIAA0232, KICS2, KIF18A, KIF7, KLF1, KLF3, KLHL10, KLHL11, KLHL28, KRCC1, KRT222, KRT72, KRT73, KRT78, KRT83, KRTAP10-4, KRTAP10-9, KRTAP20-3, KRTAP4-3, LACC1, LAIR1, LAMTOR1, LAPTM5, LAX1, LEFTY1, LEPROTL1, LHFPL3, LILRA2, LIPH, LIX1, LMO7, LMOD1, LONRF1, LPCAT3, LRBA, LRP5, LRPPRC, LRRC10, LRRC32, LRRC7, LRRK1, LSM4, LSM5, LSM7, LTA, LTB, LYPD3, LYPD4, M6PR, MACO1, MAGED1, MAP1LC3B, MAP2, MAP3K1, MAPK8IP1, MAS1L, MAT2A, MBOAT1, MBOAT2, MC4R, MCPH1, MDP1, MED12, MED16, MED25, MEGF8, METTL13, MGAT2, MICU2, MIMS1, MIP, MLLT10, MMD2, MPND, MPZ, MROH2B, MRPL4, MS4A13, MSANTD2, MSH3, MSH6, MSX1, MTHFS, MTMR2, MTMR4, MTPN, MTRES1, MTURN, MUC22, MXD3, MYH10, MYH14, MYH9, MYL6, MYOZ3, MYPN, MYRIP, NALF2, NAPB, NAV1, NCAPH, NCBP3, NCKAP1, NDST1, NDUFA11, NDUFS1, NECAB2, NECAP1, NEK11, NFATC4, NFIC, NGLY1, NIFK, NIPSNAP2, NKRF, NKTR, NME2, NMNAT2, NOB1, NOL4L, NOL8, NOP10, NOP16, NPC1, NPTN, NRARP, NRBP1, NRF1, NRROS, NSF, NSMF, NT5M, NTN1, NUBPL, NUP133, NUP43, NUTF2, NXT1, OBP2A, OCA2, OLFM1, OPRPN, OR10AD1, OR1A1, OR1G1, OR1N2, OR2M5, OR51I2, OR52N1, OR6C74, OR8B12, OR9Q2, OSCAR, OSCP1, OSGIN2, OXSM, P4HA3, PAK1IP1, PAPSS1, PARD3, PCDHGA5, PCLO, PCYOX1, PDAP1, PDC, PDCD6, PDE5A, PDLIM1, PDZK1, PELI2, PEX12, PEX14, PEX16, PEX5L, PEX6, PF4, PFDN2, PFKFB3, PGLYRP4, PGRMC2, PHGDH, PIGK, PIGL, PIGW, PIK3CD, PIK3IP1, PKD2, PKIA, PKIB, PLAAT1, PLD2, PLD3, PLEKHA5, PLEKHO1, PLPBP, PLSCR4, PMVK, PNN, PNPLA1, POFUT1, POLE2, POLR1B, POLR1D, POLR2C, POMZP3, POU4F1, PRELID1, PRKACA, PRKAG2, PRKCSH, PRKD1, PRKG2, PRMT3, PROX1, PRPF3, PRRG1, PSD3, PSMA6, PSMB4, PSMB6, PSME1, PTGES3L-AARSD1, PTGR2, PWP2, PYM1, R3HCC1L, RAB2A, RAB32, RAB37, RAB4A, RAB9B, RABL3, RAD23B, RADX, RANBP3, RAP1B, RAVER1, RBBP7, RBM34, RBMS2, RBMX2, RD3L, REC114, REG3A, RER1, RESF1, RETNLB, RFC2, RFWD3, RGS6, RNASE13, RNASE2, RNF14, RNF220, RNF26, RNF32, RNPS1, RPL36A, RPLP0, RPN1, RPP14, RPRD1A, RPS11, RPS12, RPS21, RPS3A, RRM2, RRP1, RRP12, RSPH3, RTF1, RTL5, RUVBL2, SACK1E, SAP30BP, SARM1, SAT2, SAV1, SAXO5, SBF2, SCAMP4, SCGB3A2, SCN11A, SCN2B, SCRN1, SDE2, SDR42E1, SEC14L6, SECISBP2L, SEMA3D, SEMA5B, SERPINA3, SERPINA4, SERPINB1, SERPINE2, SERPINE3, SESN1, SFI1, SFN, SGCD, SH2D2A, SHISA6, SIAE, SIRT7, SKA1, SLAIN2, SLC17A3, SLC1A6, SLC25A23, SLC25A38, SLC29A3, SLC35E3, SLC35G2, SLC39A5, SLC3A2, SLC46A3, SLC52A2, SLC6A1, SLC7A11, SLC7A6OS, SLC8A3, SLCO1C1, SLFN14, SMAD4, SMIM9, SMYD2, SND1, SNN, SNRK, SNRPB2, SNX10, SNX12, SOAT2, SPATA21, SPCS2, SPHKAP, SPINT3, SPO11, SPTSSA, SQLE, SRRM5, SRSF6, SS18, ST6GALNAC3, STAM2, STAT3, STK16, STK17A, STK3, STK32C, STMN3, STMN4, STPG2, SULF1, SUPT16H, SYCP1, SYNE2, SYT5, TADA2A, TAF9, TAGLN, TAL2, TAPT1, TARM1, TAS2R41, TAX1BP3, TBC1D13, TBC1D14, TBX18, TCEA3, TCEAL9, TCF20, TCF4, TCTN3, TEAD2, TEX47, TFAP2C, TGFBR2, TGIF1, THAP12, THSD7B, TIMM17B, TLE4, TLN1, TM2D2, TM2D3, TM9SF4, TMC4, TMCO5A, TMED1, TMED4, TMEM101, TMEM102, TMEM168, TMEM177, TMEM219, TMEM270, TMEM41A, TMEM44, TMEM97, TMPRSS11D, TMPRSS3, TMPRSS4, TMX2, TNC, TNFAIP2, TNFRSF17, TNMD, TNN, TNPO3, TNRC6B, TNXB, TOMM22, TOMM5, TOMM6, TOX4, TPI1, TRA2A, TRAF1, TRHR, TRIB1, TRIM47, TRIM69, TRPT1, TSACC, TSR1, TSSC4, TTC17, TTC4, TTF2, TTLL11, TTLL2, TWIST2, TXN, TXNDC9, TXNRD1, TYROBP, UBAC1, UBAC2, UBE2D2, UBE2E1, UBE3C, UBL4B, UBP1, UBR4, UBXN2A, UCHL1, UCMA, UGDH, UNC50, UQCRB, URB2, USP18, USP19, UTP25, UTS2B, VBP1, VCP, VPS18, VPS35, WDFY1, WDR20, WDR44, WDR7, WDR70, WDR87, WFDC1, WFDC3, WFDC8, WNT9A, XPOT, YARS1, YPEL1, ZBED4, ZBTB44, ZBTB8A, ZC3H7B, ZCCHC14, ZCCHC4, ZDHHC23, ZDHHC4, ZEB1, ZFP30, ZFP62, ZFP90, ZFTRAF1, ZMAT1, ZNF10, ZNF155, ZNF160, ZNF180, ZNF181, ZNF182, ZNF20, ZNF221, ZNF23, ZNF280A, ZNF280D, ZNF296, ZNF317, ZNF407, ZNF419, ZNF446, ZNF449, ZNF484, ZNF506, ZNF543, ZNF547, ZNF565, ZNF606, ZNF639, ZNF653, ZNF678, ZNF691, ZNF697, ZNF749, ZNF766, ZNF865, ZPR1, ZRANB1
Column: 41598_2025_10847_MOESM7_ESM.xlsx-PCD-related_genes-Disulfidptosis

Genes (117): ACE, ADAM17, ADAR, ADIPOQ, BAX, BCL2, BIRC2, BIRC3, CASP1, CASP3, CASP8, CCL2, CD27, CD40, CD40LG, CD70, CFLAR, CHUK, COL2A1, CRP, CSF1, CSF2, CXCL8, CYCS, EDAR, FADD, FAS, FASLG, HLA-B, HLA-DRB1, HMGB1, ICAM1, IFNA1, IFNG, IL10, IL17A, IL18, IL1A, IL1B, IL1R1, IL1RN, IL2, IL4, IL4I1, IL6, LEP, LOX, LTA, LTB, LTBR, MAPK14, MAPK8, MMP9, MT-ATP6, MYH11, MYLK, NFKB1, NFKBIA, NOS2, NUP62, PTGS2, RELT, RIPK1, RIPK3, SELE, SLC25A19, SMAD3, TGFB1, TLR2, TLR4, TNF, TNFAIP1, TNFAIP2, TNFAIP3, TNFAIP6, TNFRSF10A, TNFRSF10B, TNFRSF10C, TNFRSF10D, TNFRSF11A, TNFRSF11B, TNFRSF12A, TNFRSF13B, TNFRSF13C, TNFRSF14, TNFRSF17, TNFRSF18, TNFRSF19, TNFRSF1A, TNFRSF1B, TNFRSF21, TNFRSF25, TNFRSF4, TNFRSF6B, TNFRSF8, TNFRSF9, TNFSF10, TNFSF11, TNFSF12, TNFSF13, TNFSF13B, TNFSF14, TNFSF15, TNFSF18, TNFSF4, TNFSF8, TNFSF9, TP53, TRADD, TRAF1, TRAF2, TRAF3, TRAF5, TRAF6, TRPV4, VCAM1, XIAP
Column: 41598_2025_10847_MOESM7_ESM.xlsx-PCD-related_genes-necrosis

Paper: PMC12254473 (part 3 of 4)
